Paper: PMC7611122
Gene lists read by software from the paper's tables and supplementary files (Rummagene). Names were converted to human gene symbols, whatever the organism studied; row order is not kept.

Column: v1.xml-Table_2-Calibration_Sample_ID
Genes (7): AQP1, C2, C3, C4A, C5, C6, C7
